Paper: PMC6719800 (part 1 of 4)
Source: Rummagene, which extracts columns of genes from supplementary tables. Genes are given as human symbols even where the study used another organism, and not in the table's order.

Column: NIHMS1538149-supplement-3.xlsx-A_all_GSK-LSD1_lost_LSD1-Gene_Name
Caption: to chromatin genome-wide. Differential binding analysis identified 1,432 lost LSD1 binding sites with GSK-LSD1 (**Table S2A**)
Genes (921): DYSF TP73 COL9A2 APOLD1 DGKD PRKCH TAF3 STC1 DCAF15 MGLL LPCAT1 ID3 NCOA7 AMOT TMIGD3 ADAT2 LMNB1 YWHAQ ANK2 CMKLR2 SLC12A4 JPT1 HMX3 B4GALNT2 BATF PTTG1 TEAD1 CLDN7 ABCC4 ZNF367 SCHIP1 ASXL3 BAP1 SACK1B RNF19B SH3GL1 APOBEC3B FAM241A TBCCD1 DNASE1L3 NADSYN1 SIPA1L1 SPTLC2 ERCC1 ST14 PARK7 MAX KPNA7 THAP8 MARCHF10 ZSCAN16 PTGER4 PPM1E PEX14 TANC1 CCNA1 VLDLR THBS2 NINL ABCA12 CPNE5 IL20RA CUEDC1 TSPAN14 SVIL CBX6 SETD3 KIF5B RAD23B CPEB3 LBR MAP3K14 ZNF398 FOXP1 ADGRF5 PHLPP2 NFE2L1 SNX1 UTS2R LY9 NELFA CSNK2A3 DMRTA2 NKPD1 TRMU ACSL3 EGR3 SMOC1 USP1 PALD1 HEY2 LRIG1 CCND3 ENGASE ARL6IP6 ADIRF PAICS HSPA4L PTPRO ADAMTS5 TJP2 LSM5 LGALS9 NSD2 RUNX1 MAPK8IP1 MTA1 KCNK7 IL37 PCNX2 NT5C2 CALB2 MYPN KAZN CST9L H4C2 HES5 AIG1 MAP3K4 MICB HECTD1 HNRNPM LRRC37A3 KLF13 THEM4 MYEOV ESRRB CDKN3 FTH1 SMPD3 DENND3 PPP5C POLN COL28A1 FHIP1A CRIM1 DDX31 LRRC8D XDH TMPRSS4 PARD6G DCLK1 TPRN PCNX1 IPPK HIVEP3 TMEM170B BEST3 AACS CYSTM1 PARL DNAJB11 KLF2 PLB1 FOXK2 CAMK2B TAF1B CTSH ATG5 LTA4H BCL11B NTN4 KYAT1 SH3PXD2A ZMYND11 HTRA1 CDH18 ECI1 FAM227A WNT2 MGA IL10RB CDC42EP1 UTRN NOL12 SPINT2 PEDS1 TRPV1 BCL7A SPECC1L PARD3B TIMM10 VIM SIPA1L3 KRT7 ZNF746 SLC44A4 RIMS2 POMZP3 SUSD6 EIF4EBP1 SPOPL MED25 NMBR NR2F6 PRLR LRRC20 LTBP2 ITGA6 ZNF518B DNAJC5B FRY KRT9 HK1 PPT1 SYN3 SYK MTA3 SEMA3E OSBPL1A ECH1 LNX1 TMEM204 HK2 PPARGC1A SUB1 DOCK10 SLC2A12 EPSTI1 GRB7 NHLRC2 PTPN4 ARHGEF28 PACSIN1 TACC2 CD46 NGFR GALNT17 EPS15L1 LRRC25 EPCAM MED30 RHBDF2 DOK7 CHD9 ARHGEF10 IHO1 C1orf116 TXNDC2 ATG4D POMGNT2 SPATA31F1 CLXN DUSP5 ANKRA2 TBCD KCTD17 PAMR1 ROBO2 TNFAIP3 MACF1 GATB INTU RIPOR3 COL18A1 PACSIN2 FBXO16 PFKP TREML1 EMCN PRNP FRMD4B MND1 TPM1 HERC3 CXCR1 CFLAR BACH2 DNMT3A TFCP2L1 TOX2 SPART FLOT2 UBE2I PPM1H DDAH1 GPR156 LCN12 NR2E3 RASSF6 CORO6 SQLE LPP HSD3B7 ZSCAN25 DDX42 MAP1S ADGRG6 MGAT5 NOMO3 SLX4 OTULIN PTPRF NUCB2 DST PSMA6 PTPRB FJX1 NSFL1C JAML SPSB1 SLC12A7 CCNG2 NAB2 VPREB1 TXNDC12 CLDN1 R3HDM4 FLYWCH1 NFATC2 PKP1 FAM76B SH2D6 TNFRSF4 PHYHD1 SLIT2 PAX8 SALL3 MYO3B WNT6 MC4R HHIPL1 BDKRB2 ZBTB20 PXDNL BANK1 PAPPA TBC1D10A JPT2 SLC38A4 TNIK CC2D1B CAMK4 PTGER1 GCLC SLC25A37 SLC16A5 HBEGF SPMIP9 DIP2B SMIM3 ZCCHC3 DAP KSR2 OTOP3 BHLHA15 EFCAB12 GATA4 GOLGA8B CDH20 FAM81A DNAJB4 GRB10 RPL39L SLC6A20 ZC3HAV1 SDK1 PSMG1 NOTCH3 TMEM265 UQCC1 SIAH3 MOK PMAIP1 BIRC3 PPFIBP1 MESP1 LIPG ID1 SIGLEC15 PIK3CB ELFN2 RANBP9 CCL22 GABRR2 TMEM129 SYNRG CAMKK1 KPRP TMEM125 FAM186A STARD10 JUP SUGCT IL36B ZNF366 TEX2 MREG ACTL7B PAK6 ABHD12 AP1S3 PCOLCE2 ZXDC EEIG1 CCDC102B GSR DTNB FBRSL1 RAP2B AMZ1 MRS2 NANOG NPIPA8 KRT18 LDLRAD3 CD300C IL38 GRAP2 TBC1D22A FABP5 UBE2J2 MSANTD1 MYD88 GINS3 FBXL5 AP4E1 REPIN1 GJA5 RALGPS1 ATXN10 BMP10 EFHD1 KRT8 IQSEC1 KIAA1549L LRRC75A PARP1 ALOX5AP IKZF3 TRIB1 ADAMTS3 CD163 NGF BAG3 PLAU PPA1 TCF7 SERPINB1 ESR2 STK39 ONECUT3 CCDC57 GGTA1 NEDD4L SYDE2 FADD MAP3K8 EFCAB14 PCMTD2 PAG1 GALNT2 LIMA1 ZNF860 CYP26B1 SYF2 TFDP2 DLK1 NKX1-2 IGFBP3 KRT80 ING3 MLN RAB40C ATF3 MMP11 ATOX1 ITGAE EPHA2 CAMK2A AJAP1 DGKH IFNGR1 ANKRD2 RPS6KA2 SLC9A9 ABLIM1 NOL10 H4C6 BAK1 MYT1L NDRG1 CMTM7 SRPK2 CDK5R1 DNMT3B TFAP2A POLR1D TENM2 NTPCR SPCS3 DCLRE1C ABTB3 ADAMTS9 HHAT FAM3C SEC16B FHL2 DTL CD2AP CENATAC NPY RFX2 CREB5 PNMA8A PITPNC1 ART3 CWF19L2 FNDC11 IRF5 KCNIP3 GAD1 PGM3 DUSP10 CXADR EXOC1 FOXO1 UBE2G1 IBTK FAM178B CDHR2 SLC25A51 ABHD17C TMEM14A SETD4 DCLK2 PARD3 PLA2G7 CDH5 SULT1C4 CNOT12 MAJIN PCBP3 MYOF PARD6B DGKQ IER5L PIK3R2 FGF1 C2CD2L CSNK1D TUBB SLCO3A1 ABLIM2 ADORA2B TRAF7 KANK1 SIK3 USP43 INCENP IP6K3 ITPRIPL2 IL17C COX6A2 PDGFC NUDT14 SPRR4 KLF4 FLRT3 RNH1 PTK2 GNG12 STX3 HACE1 ERN1 ARHGEF4 RBPJ SLC39A10 ETAA1 SSUH2 CLU TMEM40 APBB2 PADI1 EOGT TIAL1 AKR1E2 LYPLAL1 GTF2H4 HADHB TIAM1 CCDC86 SNAI2 HINT2 ATP1B3 CYB561D2 EIF2B2 RDH13 RASSF5 PARP11 ARL2BP KLK5 CDH26 ACTL8 ATP9B MAGI1 ASAP1 ERBB4 RXFP4 FLRT2 GNB1 ZDHHC7 C3orf80 SPIN4 PAQR9 MARCHF6 AVEN CORO2B SP3 PTTG1IP TPST1 ZFP36 LRRC37A TLL2 SERINC2 SPG7 WEE1 CIDEA PTHLH BCAT1 KRTAP4-12 ANO4 KCNC4 DOCK9 CNTN6 PRMT7 TBPL2 AAK1 GPRC5B RNF112 COQ2 TMCC3 C14orf132 FGF2 VPS53 SPATA12 INAFM2 C11orf52 TXNRD1 FAT2 TLK1 SPATA31D1 CCDC85C KIF21A WWOX ATP8A2 LAPTM4B MALL GDPD4 IREB2 SSPN TOX3 THUMPD2 RYK CYP7A1 CIMIP1 TXNDC5 BTBD10 LRRC8B TRAF3IP2 TMEM205 EPHX3 REV1 SNX25 CCZ1B PLPP4 CYTH1 RLBP1 CLTB FBLN2 AMN1 GRHL3 CARD8 LRIG3 CCDC12 NUMBL CD180 SC5D MAPK8IP3 ENSA ANKRD10 CBR3 PPIB DNAH5 KPNA6 WNT2B SKP2 OR7A5 WSCD1 SMURF2 SNAI3 GAR1 BCL9L NSG1 LRATD1 PSD3 EVC2 GREB1L TENM4 ARK2C RFC3 FEZ1 SMIM20 NANOS3 ZC3H12C TRABD2B ADAM8 KDM2A KRR1 TMEM236 SCNN1B ATOH1 ADAMTSL3 STOM MAL2 SORCS3 MDFIC ABR CTNNB1 DDIT4 TINAGL1 ZBTB38 TMEM63A BRD4 ZNF76 WFDC3 BBOX1 RHOF CYBRD1 WNT3A B4GALNT4 TRIM69 RBCK1 CD8B2 MRPS35 RLN1 PHRF1 WDR25 MKLN1 FETUB CFAP144 GTF2A1 CDIN1 AHNAK PCCB GPC1 DPYSL2 PLEKHG4B SLC20A2 TET2 SEMA5B PLCZ1 NPAS2 SLC4A7 BCL2L11 EFR3B NECAP1 RO60 UPP1 GUCY1A2 SETX KCNU1 OVOL2 PRRG4 CCR7 NOMO2 ADGRL1 MUSK GJA3 CEP120 MAP2 DENND1B PHACTR2 ATP8B2 ABCA13 SEMA3C MICAL3 MUC20 PPP1R12B CHST6 MAFA ADGRL2 NUAK1 SPIDR CLDN24 SART1 CRISPLD2 PAPSS1 PLIN2 ANO10 PHACTR3 B4GALNT3 HSD17B2 PPP1R3G CREG2 SULT1B1 XPNPEP1 CRYAA RECQL5 CRYBG3 WWC1 HOMER3 TNS4 TUFT1 ADAMTS20 TFAP2B HS6ST1 GRAMD4 NRP1 WNK2 VMA22 KHDRBS3 CSF2 PPP1R36 GIT1 AKAP13 ZKSCAN1 IL1R2 RALBP1 TNFAIP8 KLF6 ABCC2 IFNAR2 PALM2AKAP2 TFAP2C SCAF11 EIF1AX UBE2T TRPS1 TUBA1C ZNF83 NAGLU SNX31 TCEA2 ALKBH4 EEF2K RPS29 DUSP6 NCOR2 ARID3B CLDND1 DAAM1 C10orf67 SMAD3 SETBP1 HPS4 RIPK4 MANBA ID4 ADRA1B TPK1 KRT15 CLYBL GPR137B TPP2 SLC25A25 FOS ZNF438 CLSTN1 LRRC17 PXDN ADAMTS17 TMED9 MDGA1 MYO6 ANKRD55 TNFSF8 RANGAP1 SLC38A1 WSB1 SPRED2 TRAM2 COPS8 PSKH2 TRIM2 RNF182 MRPS30 MARCHF5 FLNB TTC39B SLC10A6 P2RX4 MAB21L4 SPO11 SNX9 ULK3 ZNF281 ATG16L1 CSNK1E STK26 PGF DPT KCMF1 MBP SPP2 IFT88 ZEB1 RAB7A MOB3C GLDC ARHGAP22 NT5DC3 MAFB NID1 PXDC1 ANK1 MTNR1B XYLT1 ATP1A1 PRKCQ GCA STAT4 PLK5 SLC39A12 KIF23 C20orf144 PTPN14 PPL PDGFA DPEP3 LTC4S

Column: NIHMS1538149-supplement-3.xlsx-B_all_DMSO_GSK-LSD1_shared-Gene_Name
Caption: to chromatin genome-wide. Differential binding analysis identified 1,432 lost LSD1 binding sites with GSK-LSD1 (**Table S2A**)
Genes (403): TBC1D8 H4C6 ERO1B SMIM3 MFAP2 RNF220 PROS1 ZWINT RGPD2 TEP1 BUB1B C3orf49 GABBR2 GJA1 PUM2 ELOVL5 RUFY4 ZBTB7C MED18 RGPD1 SPSB1 BDKRB1 HIP1R PTPN14 CREG2 SCRN1 RBBP8 HCN1 GDF10 FBLN7 UBE2T ASAP1 STOX2 PSD4 CRACDL MMEL1 WDR74 RBMS3 GLDC TRIM49B MATN4 BLOC1S3 BORA LRRC8D TNIP2 OSCP1 KCTD16 RFK H4C2 OR7E24 CDK14 DPF1 ZNF251 KAT14 ZNF92 TMPRSS11E RPS4Y2 KLHL4 EIF2AK3 MYO3B CDC16 RASSF10 RC3H2 RFFL C16orf82 OAS3 ATG16L1 ACP7 ID3 CDH9 LARGE1 MYRIP ZDHHC14 SMAD3 PRAG1 NME9 BTBD16 SCGB1C2 SETD1A BRINP3 SCARA3 TIPARP CDKAL1 NCKAP5 GCDH RBM24 CDH2 SLC35F3 HRH1 CHRM3 TWIST2 RPL29 ATP6V0A4 NHEJ1 RAP1B GAST SETBP1 GTSF1 UGT2B4 PDE6G SPAG16 CNTNAP3 QRFP CENPF SAMD9 AK4 CCT8L2 CCDC200 CNR1 NIBAN2 ZCCHC8 P2RY2 PYY GAL SPANXN1 YPEL2 RHOU EPHB1 RUNX1 SRGAP2 PARP16 LAMP1 EBF2 NR3C1 BTRC C11orf87 MCC DICER1 TPTE NOL4 PLCXD1 SLC22A6 FZD1 MRPL3 CARTPT CNNM4 SLC6A11 RIN3 DLG2 EAPP EYA3 ANO2 SLCO2B1 RAD50 FIGN SLC2A8 RHOF UBE2F SMNDC1 LCP1 VWA2 PWWP2A ZXDA CMTM7 NPTN APH1B ROCK1 POM121 SPEF2 FOXP1 UVRAG AANAT SDK1 H2BC17 HOMER3 H4C13 SLC33A1 OLFM2 BRWD3 H4C12 POTEA PLPP2 PLXNA2 ACAP2 ZNF676 ZNF595 SYNJ2 EARS2 TOP1 PSD3 DNAJB12 IP6K2 GNAI2 MCM7 RAD51AP2 EXT1 HPCAL1 SLC25A51 CDC6 CPT1C ZNF436 NOG LPIN1 DCUN1D4 HHAT AGTPBP1 H1-3 ARTN SMYD3 CCN4 SEMA6B C1orf94 ADAMTS14 MT4 IPO8 MACO1 EMB SMAD7 DCBLD2 PRKCZ TNRC18 PTPN1 CLIP2 DNAH8 H1-2 SLC44A2 HRK PTPRS SPIN4 DRGX IFFO2 PSAT1 IFNL2 TAF1B H3C3 CAPNS1 CA12 FOXD4L5 ATP13A2 TRIOBP CCDC171 COPS7B MOSMO HIP1 RASSF9 EPHA3 MREG CCDC141 DIPK2A FEZ1 NID1 HSD3B1 CIROZ PRCD FBXL20 EDEM3 CNRIP1 TRIM48 FRG2B GSN C8orf34 SCARB1 ANKS3 ADGRG6 CLDN23 USP17L5 BTBD19 ACSM6 ACTN2 KLHDC7B ABR ALG10B COL17A1 CLNK VPS37B KIAA2013 TGOLN2 MACROD2 MYOM3 SOX6 RNGTT PADI6 CCDC30 SPATA31C1 HTRA1 CITED4 SMIM20 WNT7A PLXNB1 TDRD15 GRAPL CBLN4 YBEY COL6A3 SIKE1 CWH43 EVI5L TFCP2L1 FAM50B C12orf57 RNF44 SPOCK3 SACK1B NBPF8 SLC6A15 THAP2 CRIPT TMEM107 CIMIP1 STON2 TNFSF18 ME3 SGSM3 ZNF716 IRF6 PHF21A H1-0 C6orf89 H2AC1 SVIL PLEKHG1 HTR6 OXSR1 RABL2A H4C3 KXD1 APP ATP2C2 ANO6 ANKK1 CRIM1 TEX14 KIF2C KIF13A CPA6 PPP2R2C NUCB2 CHRDL2 PPARGC1A CPEB3 DEFB115 RSPO2 NBPF15 SLC22A31 RALGAPA2 KATNBL1 OR5B21 PTGER4 MTURN NKX1-1 ZNF687 CLDN14 ANKRD30BL NLRP1 RABGAP1L RCAN1 TTC1 TLE2 NTNG1 EFNA1 NPAS4 TMEM92 FEM1C PPP1R2 RSU1 SETMAR BBS2 H4C5 ECHDC3 SCAPER TRIM32 CD55 ADGRF1 GDF7 ALDH2 IL1RAPL1 IL22RA2 NAA11 KDM5D GSR UNC5A ALG10 COL9A1 USH2A ABCA13 SV2C COL7A1 OR11H12 GRAP ASAP2 RNF180 H4C11 TEX9 INTU TICAM1 DOCK4 H2BC5 BMF POM121C INPP4B ARHGEF19 KCNJ15 EXD1 PPIAL4D ACACB RALBP1 GLYATL1 POU2F3 ZMAT4 SIRT4 PGF BCL2L10 FZD10

Column: NIHMS1538149-supplement-3.xlsx-D_GSK-LSD1_gained_H3K4me1-Gene_Name
Caption: to chromatin genome-wide. Differential binding analysis identified 1,432 lost LSD1 binding sites with GSK-LSD1 (**Table S2A**)
Genes (108): ADAR TPST2 EBF2 RDH13 SEMA6B UVSSA GIN1 SPHK1 SNAI1 CHST12 POMGNT1 FGFR3 PIK3R3 AHRR MLN SNAI3 KIF13A GPR37L1 MUC20 NOTCH3 GABRR2 BCL6B CLIC5 SNAP47 MAX SORL1 NFE2L3 ADAMTS14 RHOF OVOL2 AREG ATOX1 TNNC1 CLSTN1 NFIC ALOX15B SNX33 EFEMP1 TMEM131 FIBCD1 DOK7 LEO1 CORO2B AMER3 IFFO2 AIF1L TPRN NEK6 MRO C20orf144 SASH1 H1-0 MAB21L4 NT5DC3 GRAMD4 BCL11B NPDC1 SLC12A7 CD300C IKBKB SDK1 KYAT1 KCNN4 TMCC2 ASF1A MSANTD1 ALDH3B1 PTK6 KSR2 FEM1C ELF3 FMNL1 SPTLC2 MMP9 CD6 ARHGAP45 NUP210 PSMG4 ARHGEF10L TCF7 PTMA SYNGR2 CCBE1 MGRN1 EPHB4 FEM1B KLK6 CHST6 C14orf132 CYFIP2 ASAH1 ECHDC3 PCSK9 NFASC CDH4 GTF2I CLIC6 RUNX2 CABYR LIMK1 NDUFB7 CHAC2 TNIP1 SPNS2 DEGS2 CLIP2 SLC39A10 PRR23E

Column: NIHMS1538149-supplement-3.xlsx-E_GSK-LSD1_gained_H3K4me2-Gene_Name
Caption: to chromatin genome-wide. Differential binding analysis identified 1,432 lost LSD1 binding sites with GSK-LSD1 (**Table S2A**)
Genes (776): ETV3 SPEN RFC2 EFEMP1 SNAI1 CARMIL3 ATP6V1C2 DNAAF3 ADAM8 TCEA2 GPR160 PLEKHD1 LARP1 GALNT17 HSPA2 ADCK2 BMP8A MACC1 KISS1R RALGPS1 MRPL33 BCL6B CRB3 OR1F1 RUNX2 SPAG6 TSHZ2 PPA1 FUT4 DDAH1 MAJIN ERVV-2 CCDC8 FAM133B HSPA6 COCH ZFYVE28 OXTR LPIN1 ALOX12B GLRB RTN4RL2 CNIH3 MYEF2 NICOL1 HS6ST3 EXOC6 LTBP2 ARSG TMCC1 YWHAE BOLL BEND4 YJU2B DOCK9 CCDC86 TOX2 KCNN4 POLR1D CLXN USP2 CORO2B RAB11A OSR1 CHD7 ZNF589 BARX2 DLX3 TMEM250 ATP8A2 TMEM242 UPK3B ZNF560 EOMES PGR LNX1 NOTCH3 FAM234A SCD5 SOWAHB GLDC CRX ADRB1 SLC15A1 ZSCAN31 THBS2 SCNN1A MDM4 BKGD IRGC EIF4EBP1 RGL3 REEP1 MAFB CLEC4M GATA3 SLC44A4 SNTB1 FAT1 TSPAN9 ZNF746 PIWIL1 TDRD5 GNA14 CCND3 GAD1 KDELR2 FOXA1 TBCD CALB2 MRPL4 IL4R TMSB10 BSPRY CYYR1 NFATC2 CLDN7 PPL MEIS3 ARFGEF3 TCAF2 ELFN2 KIF2A FUT2 CRK CACHD1 ARHGAP39 HOOK1 NCOR2 DMBX1 COQ2 CYTH2 HECA TLE2 TMEM82 SYNGR3 AQP11 ARHGEF10 DIXDC1 SLC4A11 FAM221A MFSD11 ERC1 MRAS PRPH CERS4 ITCH AMOT ARHGAP23 GABRR2 OR10H2 SLMAP SLC29A4 CRYAA FBLIM1 BRD4 PAX2 EFNA3 CRACDL NLRX1 VSIG10L RIMS2 ATG4D ADAMTSL3 SPNS2 STARD13 CACNB4 MYB SORBS3 CDCA7 HAS3 P2RY6 HILPDA NECTIN2 AREG CLDN3 CACNG5 KRT19 SFMBT2 RHOF ASAH1 NPNT NTSR1 COBL LTBP3 ZNF839 LBX1 TSPAN31 AK4 FAM186A MYO5C SPTB CLDN1 SUN1 RNF207 SGPP2 ATP8B3 TSGA10 BRINP2 HRH1 SLC27A2 KLHL17 PHOSPHO1 ID1 ICA1 RASSF10 CCDC12 FOXN1 SNX8 BCAR1 S1PR5 ARHGEF4 MUC1 ICAM1 SPATA13 TRABD2B LRRC71 CYP26B1 GPATCH4 ESRRB ENPP4 KL UQCC1 CDH15 MYO1C RNF223 ANXA13 RASAL1 SHISA8 FAM43A MYLK3 EPCAM ABCA3 HIVEP2 MACROD2 MUC20 IFT38 LTK ARHGAP45 ABLIM2 TJP3 APC2 DVL1 RASEF DNAJC15 CRACR2B TBC1D8 COL9A2 LRBA DEF8 EEF2K TMBIM1 RASGRP2 POFUT4 CA4 CEP170B CIRBP PARD6A SHC2 NRTN DHH EML2 PLAAT3 LHX4 MEIOC NR4A1 ALPG CRISPLD2 DNAJB1 TRIM36 ZFHX3 CCDC184 CRELD2 CANT1 MYRIP PRKAB1 LYPD3 ANXA11 YIPF5 GPR137 AMN GADD45G CPA6 C19orf81 HSPA1B ASAP1 KHDRBS3 LZTS3 SH3GL2 ALDH1A2 PPP2R2B MPP2 EMX1 SULT2B1 NACAD NES KIT TSPAN33 PSMG4 TFRC KLHL2 SNAI3 FGF1 PRSS16 CYP51A1 EPO B3GNT3 IRF2BP1 HOMER3 ADGRL2 AMFR TRIM28 GSK3B ABLIM1 ZNF638 DENND2A KRT8 MFSD6 EPOR TMEM45B ENO2 NINL PCM1 LTBP4 RPP25 GGT6 LIF PEX10 RINL NUDT14 OVOL2 MMP9 CDH18 SLC29A2 NPIPB6 SLC5A12 SNAP25 SLC38A8 PIAS1 RAB27B RAB17 NCCRP1 TMEM37 KCNJ4 SLC16A11 RASL10A ACBD4 RIN3 FXYD7 POLR2J2 MYCBPAP PFKFB3 MIGA1 CASZ1 ADD2 SLC2A7 TLX3 UTRN MTUS1 OCLN SLC12A7 SYK SUSD4 CIDEA BIRC3 CEP15 UTS2R ZNF562 FAM131B PKN1 UCHL1 H4C8 ERG IFITM3 IGFBP3 SLC22A15 GDNF C14orf132 FRMD4A ZNF628 CAPNS1 ZNF446 SHANK2 DCP1B PNPLA1 SELENOW POLR2J KISS1 CHD2 FGFBP1 MMP11 ILDR1 MYDGF KCNN2 SULT1A1 UNC5A CCDC6 SUSD2 NUP210 PTGR3 CHRNE GRHL3 GFI1B GRB7 RALGAPA1 GFI1 NEDD4 NECTIN4 SLC15A2 TRUB2 TSPEAR BRSK2 FCGR2A MGRN1 C7orf33 BICRA NBEA HID1 PLIN2 KCNJ11 LIMA1 SCARF1 DCLK2 SYNJ2 D2HGDH C11orf58 SLC35D4 ADK ZP3 HSH2D RGS3 PARD3B RHPN1 ADRA1B ADAM12 PLA2G3 IGSF3 UBE2L3 ASIC2 FOXC1 PRSS22 COL18A1 TMEM221 CAPZA1 TMEM14A SLC26A4 CLDN11 DTX2 TESMIN MYO5B C2CD2L PRDX3 NFIX LRRC37A ECHDC2 MCTP1 DLX4 PRKD3 CDC42EP1 P4HTM CBX6 PYDC1 ZNF496 COLGALT1 ICAM5 IL1B SIPA1L3 ZBTB7A TAFA4 KANK3 MISP FOSL1 SERPINB9 GPRIN2 SPTLC2 DLK1 CD6 PHKB CCBE1 DSG1 NRROS CABLES1 ACP5 PHACTR4 DCHS2 PDGFRA DBNDD1 POP5 COX8A ERCC1 PODXL SLC44A2 RBPJL SHKBP1 ESPN MKNK1 ZNF273 REPIN1 NADSYN1 MEAK7 CEBPG NR2F2 GOLGA5 ATOH1 LRP5 TCF24 LUC7L2 PUS7 KCNV1 ECHDC3 FOXB1 CSF3R MTCL2 IER2 LYPD1 TINCR ACAD9 GRIN2D LYL1 PADI2 VIPR1 BICDL2 FAM3C NPBWR1 P4HA3 CCM2L PIH1D1 CPEB3 GOLT1A TRAK1 KLHL34 SLCO4A1 SNORC APLP1 TRIL TTC9B TTC9 CTNNBIP1 ACTR3 GJA1 CCNE1 TNNI3 TRIM29 FGF9 NUDT16 CHST6 ABCA2 RASSF6 GADD45B EPB41L2 GTF2I CYB5A MED9 IL17C NIPSNAP1 TRIM44 PRR36 CHSY3 EZH2 WIZ DUSP14 PTCHD4 CDH2 EMP2 ARVCF TGFBRAP1 NOXA1 GDPGP1 LRAT FAM237A TNNC2 CLIC6 LIPG SYVN1 ITPKA PRRG4 C2CD4B SLAIN1 VWA2 CCDC183 FOXI3 ELOVL7 KRT80 ENSA DIS3L2 PRKAR1A DEGS2 HCAR3 HES3 ONECUT3 CYP1B1 CFD MAL2 SAMD10 PRKD2 PLG CBX7 EIF5A2 FBXO48 BHLHE40 RAB11FIP1 AXL EBI3 PARM1 CPLANE2 NGF CILP2 RTBDN REEP6 VSIG10 KSR2 EFR3B ABCC3 NEDD4L COL4A3 CACNG4 SH3BGRL GPIHBP1 VWA5B2 FOXI1 GRB14 IL7 KYAT1 RYK SEPTIN9 PDXP AIFM2 CYB561D2 FGFR3 SMURF2 SOCS1 FRY LRRC8B GALNT10 PTMA BBOX1 QPRT PRKCH WDR31 TMEM131 FOXA3 S100A8 SMARCD2 CXCR4 MFSD6L SLC9A4 CDC42 CAND2 MAN2A1 RNF169 CBX8 PPY KCP ZNF843 SEMA4D SHISA2 PPARGC1A CNTF CIMIP2C RDH13 PRXL2A RGS16 TSPAN14 OXSR1 LVRN WNT9A CD58 CGN PIWIL3 GBX2 PARD6B AP3S2 LRRC20 KLK7 TMEM125 LBH TRIM9 KIF16B SIGIRR NEK6 CD3D DMRT3 DAB2IP NAPSA RARB OCA2 PALM KCNIP3 ANK3 VEGFA NEO1 NOMO3 ACSF2 RRP12 APCDD1 RAB40C FNTB C2CD4A THEM6 TMC5 NSD3 CAV1 SPOCK1 C20orf204 SDK1 EPHA10 FGF19 TIAM1 HELLS EPHX3 WNT7B TPRN PDK4 MLNR POU4F1 ZNF79 LRRC8D CAPN8 PBX1 MAST4 ARHGEF10L ADAP2 MCCC1 TAB1 PTH2R ASCL5 PTBP3 KCNH3 NGFR ADAM9 DLG4 GSC2 PISD PTPN3 LCN12 GRAMD4 FIGNL1 NABP1 TRPV2 NFIC SP5 GPR4 ANO1 KCTD4 KCNH2 SULF2 NPDC1 MPV17L CNTN4 GRAMD2A ELF3 HIP1R MBP GINS1 SLC3A2 CPT1A DUS3L TMPRSS9 SPEF1 ST6GALNAC5 PI4K2B TTBK1 NEFM ENTREP1 ANKRD22 CELF5 WNT11 UGT2B28 NMNAT3 TGIF1 UNKL SMARCA2 TIPRL PDGFRL PDE4A GPAT3

Column: NIHMS1538149-supplement-3.xlsx-F_lost_LSD1_only-Gene_Name
Caption: to chromatin genome-wide. Differential binding analysis identified 1,432 lost LSD1 binding sites with GSK-LSD1 (**Table S2A**)
Genes (769): KPNA6 SYDE2 VIM GRB10 KLF13 ABHD17C NOMO2 GTF2A1 FBLN2 FETUB PCOLCE2 CUEDC1 PAPSS1 TIMM10 ZC3H12C TAF3 C3orf80 DIP2B SIGLEC15 OR7A5 PFKP FHL2 ITGAE ZNF438 PAMR1 FGF2 ARID3B CDHR2 BACH2 GINS3 GREB1L SETX TENM2 DGKH ADAT2 MOB3C TMED9 TMIGD3 ANO4 NRP1 CD46 PPT1 ALOX5AP TLL2 PGM3 RAB7A FOS LSM5 TFCP2L1 TP73 SLC39A12 APBB2 SLC25A37 ZSCAN16 NT5C2 NELFA PTGER1 TLK1 NAB2 AMZ1 SNX25 EFCAB12 KCTD17 ESR2 SPRR4 MRS2 UBE2J2 EPHA2 CWF19L2 KRR1 BATF TBPL2 SLC10A6 GATA4 STAT4 PKP1 ING3 FAM81A CREG2 LRATD1 MYO3B JPT2 GIT1 NSG1 ART3 TPM1 SPRED2 MREG BCAT1 SEMA3E NPAS2 AHNAK PPFIBP1 SLIT2 C10orf67 WFDC3 CTSH CLDND1 RBCK1 IER5L CNTN6 DDX42 ZNF398 RFC3 SEMA3C PTTG1IP B4GALNT2 TXNDC2 KLF4 TENM4 GALNT2 CD163 AJAP1 PADI1 MYD88 SSPN DTNB TFAP2C KANK1 FNDC11 REV1 ULK3 DENND1B C11orf52 SMPD3 PCMTD2 SCAF11 ADGRL1 ABR KCNC4 ZDHHC7 PTK2 PTPRF ANKRD10 DNAJB11 LRIG1 PLPP4 FLRT3 PPIB APOBEC3B HK1 CXCR1 MARCHF10 SP3 XPNPEP1 INAFM2 IHO1 CD8B2 BANK1 RXFP4 SNAI2 PRMT7 HNRNPM BAP1 KRT18 PTTG1 TUBB ATF3 SLC38A4 PMAIP1 PARP11 CYP7A1 RO60 SPIN4 MGAT5 FLNB NOL10 HTRA1 GNB1 PXDN ZFP36 KRT15 CDK5R1 BHLHA15 JPT1 MGA MTA3 TRPV1 HBEGF INCENP SPMIP9 DYSF NSFL1C PPP5C HPS4 TPP2 PPP1R3G R3HDM4 IKZF3 NPY CARD8 RPS6KA2 ACTL7B ZEB1 NAGLU TBCCD1 CLYBL MGLL TIAL1 CCDC102B MAPK8IP3 AMN1 TXNRD1 PCCB PDGFA VLDLR TFAP2B POLN EPSTI1 ECI1 SMIM20 MC4R PXDNL CAMK2A FBRSL1 ARHGAP22 LRRC25 CAMKK1 WNT2 EXOC1 TMEM129 MRPS35 JAML RFX2 LPCAT1 DDIT4 LPP KRTAP4-12 SH3PXD2A CYBRD1 DUSP6 MACF1 MYO6 CLU HINT2 ST14 TRIM2 AKAP13 RPL39L EIF1AX ECH1 RLBP1 RASSF5 FAT2 FLOT2 TMEM205 MYPN CRYBG3 SERPINB1 RNF112 ASXL3 FLRT2 SPATA31F1 AVEN CDH26 DCLK1 EGR3 TNFAIP3 ANK1 WEE1 PITPNC1 SH2D6 RUNX1 IBTK SLC38A1 ANKRD55 PACSIN2 PTPRO LGALS9 MANBA PCNX1 ANO10 TBC1D22A VPREB1 SCNN1B AIG1 YWHAQ SMIM3 TACC2 CEP120 B4GALNT4 MYOF GSR IPPK KCNU1 CCL22 GUCY1A2 CDKN3 SIPA1L1 ZCCHC3 SPINT2 ATG5 LAPTM4B MAP3K8 MAPK8IP1 UBE2I ZNF518B HSD17B2 TMEM204 STX3 PPP1R12B SYN3 THAP8 FHIP1A HS6ST1 SPG7 LRRC17 PRKCQ SLC16A5 ADAMTS9 HEY2 DMRTA2 MTNR1B CCNA1 SPOPL ID3 MRPS30 PTHLH TINAGL1 MUSK DNASE1L3 TUFT1 GNG12 RALBP1 CMKLR2 TBC1D10A TMPRSS4 SACK1B SC5D SPCS3 ZKSCAN1 STOM IFT88 EIF2B2 ZNF281 BMP10 PTPN4 DGKD HHAT HERC3 STK26 DUSP10 CTNNB1 BDKRB2 FAM227A GGTA1 ZBTB38 SMAD3 PHRF1 PARL PAQR9 COL28A1 LRRC37A3 VPS53 IL20RA SPATA31D1 RPS29 IL37 IL38 EMCN CCZ1B ZNF366 ACTL8 HIVEP3 SPART DCAF15 CD180 CCR7 CDH20 TNS4 NFE2L1 SART1 HHIPL1 TMEM63A MKLN1 IREB2 CHD9 TRAF7 TRAF3IP2 GPR156 SPECC1L ZBTB20 COX6A2 AKR1E2 SNX31 CCDC57 ERN1 IFNGR1 CRIM1 OSBPL1A ETAA1 ADAMTS20 FOXK2 DPYSL2 KDM2A NTPCR CST9L CFAP144 MALL DENND3 CLDN24 FRMD4B GPC1 ANK2 KIF21A AACS MDGA1 KLF2 ZNF76 CFLAR NDRG1 HADHB IL1R2 PRLR STK39 CMTM7 GJA5 RHBDF2 CSF2 TAF1B CDH5 PIK3R2 SLC2A12 EFHD1 ARK2C SETD3 B4GALNT3 STC1 SIAH3 TRMU TJP2 CC2D1B OTOP3 POMZP3 CCNG2 ADAMTS3 DNMT3A PHLPP2 TXNDC5 ARL6IP6 FAM76B EPS15L1 RAP2B IQSEC1 ROBO2 ABCA13 KLK5 KIF5B BAK1 SETD4 ARL2BP ZC3HAV1 DUSP5 ARHGEF28 KLF6 PARK7 PLA2G7 PSMG1 RANBP9 LRRC75A ZNF83 SIK3 DAP ATP9B PAICS ITPRIPL2 EOGT TMEM40 H4C6 IL36B ADIRF NKX1-2 KRT9 FAM178B LRIG3 WDR25 DNMT3B CENATAC RIPK4 KIAA1549L SETBP1 MOK OTULIN ADAMTS5 ACSL3 FTH1 GCLC ABHD12 GOLGA8B USP1 SLC20A2 TNFRSF4 ABCA12 BCL9L PSKH2 DAAM1 CAMK2B SORCS3 C1orf116 NANOG SLC9A9 GRAP2 SH3GL1 PAG1 TUBA1C ANKRD2 CIMIP1 WWC1 ZMYND11 TFDP2 TOX3 MAP2 TMCC3 RNH1 CSNK2A3 NUCB2 PARD6G INTU PCNX2 SULT1C4 H4C2 TEAD1 GDPD4 ITGA6 FBXO16 WSCD1 CDIN1 SCHIP1 LTA4H POMGNT2 PLB1 PPM1H GPRC5B CSNK1E PXDC1 BAG3 ANKRA2 GCA SLX4 SLCO3A1 PAPPA SLC4A7 PTGER4 HES5 SPATA12 ATP1B3 AP4E1 PNMA8A TRIB1 DOCK10 SEC16B EVC2 PHACTR3 GJA3 PIK3CB DPT IP6K3 LYPLAL1 ZSCAN25 ATP1A1 DNAJB4 LDLRAD3 PAX8 SQLE PARD3 MTA1 CLTB IFNAR2 TPST1 NSD2 PLK5 PRNP ZNF367 SLC12A4 THUMPD2 DDX31 HSPA4L TNIK RNF19B APOLD1 CNOT12 ADGRG6 MAP3K4 MAFA TFAP2A ABCC4 SUB1 PDGFC NR2F6 MICB AAK1 PGF NCOA7 ABTB3 EFCAB14 KRT7 PLEKHG4B TEX2 SERINC2 STARD10 KCMF1 GPR137B DTL VMA22 HMX3 RNF182 NPIPA8 NUAK1 CORO6 SSUH2 ADAMTS17 SPO11 IRF5 NUMBL PCBP3 SLC25A25 ADGRF5 KPNA7 LY9 CBR3 TNFAIP8 SUSD6 SEMA5B COPS8 PHACTR2 ERBB4 UBE2G1 DNAH5 PEDS1 CD2AP DNAJC5B DCLRE1C TMEM265 TET2 CYTH1 KPRP NOL12 CPNE5 USP43 HK2 PARP1 NR2E3 CYSTM1 MED25 PALM2AKAP2 JUP ALKBH4 GATB KCNK7 MYT1L SALL3 ID4 CCDC85C PLAU CAMK4 HSD3B7 PSMA6 WNK2 TRIM69 ATP8B2 TRAM2 PALD1 DGKQ SVIL BEST3 SLC6A20 PTPN14 RBPJ KAZN MESP1 NTN4 ATXN10 WNT2B SNX1 WNT6 SRPK2 MARCHF5 EEIG1 IL10RB ABCC2 MAP3K14 PPM1E TRPS1 MAGI1 NKPD1 RIPOR3 WWOX ATG16L1 NHLRC2 TTC39B NMBR MDFIC ENGASE ZXDC BCL2L11 MAP1S UBE2T NANOS3 PEX14 AP1S3 SPP2 MICAL3 HECTD1 TMEM170B BCL7A PSD3 FABP5 MED30 THEM4 NECAP1 LBR TNFSF8 XYLT1 FBXL5 RANGAP1 SYNRG SULT1B1 RECQL5 WNT3A RAD23B MND1 TPK1 TXNDC12 SUGCT TMEM236 RLN1 HACE1 SLC25A51 PLCZ1 FOXO1 SPIDR SYF2 CREB5 PPP1R36 CSNK1D CXADR TREML1 PHYHD1 FJX1 P2RX4 FADD PAK6 LTC4S MARCHF6 NID1 ADORA2B ZNF860 PTPRB LMNB1 UPP1 DST FLYWCH1 FAM241A SPSB1 WSB1 XDH GTF2H4 SNX9 MYEOV SMOC1 TANC1 FEZ1 GAR1 FOXP1 BTBD10 PACSIN1 KIF23 DPEP3 SKP2

Column: NIHMS1538149-supplement-3.xlsx-G_GSK-LSD1_gain_H3K4me1_only-Gene_Name
Caption: to chromatin genome-wide. Differential binding analysis identified 1,432 lost LSD1 binding sites with GSK-LSD1 (**Table S2A**)
Genes (51): SORL1 CYFIP2 PCSK9 LIMK1 NFASC CHAC2 CLIC5 EPHB4 UVSSA KLK6 PTK6 FEM1B SNAP47 H1-0 EBF2 FEM1C ADAMTS14 AMER3 AHRR TNIP1 SASH1 LEO1 IFFO2 SPHK1 TNNC1 FMNL1 CLIP2 POMGNT1 PIK3R3 SNX33 SEMA6B NDUFB7 ALDH3B1 IKBKB GIN1 TPST2 CDH4 ADAR ALOX15B AIF1L MRO KIF13A PRR23E CHST12 SYNGR2 ASF1A FIBCD1 NFE2L3 CABYR TMCC2 GPR37L1

Column: NIHMS1538149-supplement-3.xlsx-H_GSK-LSD1_gain_H3K4me2_only-Gene_Name
Caption: to chromatin genome-wide. Differential binding analysis identified 1,432 lost LSD1 binding sites with GSK-LSD1 (**Table S2A**)
Genes (610): DAB2IP KCNJ4 TINCR ARFGEF3 IFITM3 ZNF628 PAX2 NAPSA TRUB2 GRAMD2A SLC38A8 ANXA13 ADRB1 HSPA6 DLX3 ALOX12B COCH SCARF1 RNF169 HAS3 MFSD6L RAB11FIP1 SAMD10 SHISA8 CLDN3 ENTREP1 GSC2 HSPA2 SCNN1A PTGR3 ATP8B3 PRSS16 FAM234A ARHGAP39 CPT1A TAFA4 BOLL GFI1 PCM1 CIMIP2C SPTB FAM133B EPHA10 CACNG5 TSPAN9 ATP6V1C2 ICAM1 PHKB POFUT4 UCHL1 NMNAT3 SH3GL2 CACNG4 BKGD SYVN1 ZNF589 CTNNBIP1 SLC9A4 KCTD4 ENO2 EMX1 PRKAB1 SOWAHB IRGC TRIM9 MEAK7 MKNK1 MPV17L GPR137 C19orf81 FOSL1 AMN ARHGAP23 UNC5A ALPG TGFBRAP1 ITPKA TESMIN CEP170B PNPLA1 KLHL17 SMARCD2 KISS1R RBPJL FAM131B TMEM250 NIPSNAP1 CAPNS1 NECTIN4 ANO1 GFI1B ST6GALNAC5 COX8A SHANK2 COBL PFKFB3 PPY SLC29A2 ALDH1A2 GPATCH4 GRIN2D MISP RGL3 ELOVL7 TMPRSS9 UBE2L3 GOLGA5 FGFBP1 FAM221A TDRD5 LBX1 RASEF PEX10 RARB PDK4 ANK3 SERPINB9 MAST4 TGIF1 NPBWR1 ADK SLC4A11 TRIM29 NEDD4 ADAP2 PARD6A TRIL NOXA1 SCD5 PTPN3 PIWIL3 DENND2A PIAS1 MYO1C MRPL33 PLA2G3 RALGAPA1 POLR2J2 NR4A1 GADD45B SPATA13 KCNJ11 YWHAE CPA6 LBH CYYR1 GPR4 NPIPB6 OCLN CDH15 FIGNL1 RRP12 ZNF273 AMFR NACAD PDXP SULF2 AP3S2 C11orf58 FOXA1 NUDT16 DCP1B CABLES1 SLC2A7 ACTR3 KISS1 EMP2 PDE4A FOXI1 CARMIL3 PDGFRA FAM43A EML2 GNA14 CBX8 PGR ASIC2 AXL GPIHBP1 CAND2 FNTB WNT11 GATA3 ZNF562 PIWIL1 THEM6 KLK7 LRBA CEBPG TRIM36 C20orf204 KIF16B RPP25 GBX2 HECA C7orf33 ZFHX3 TRPV2 TSPAN33 DUSP14 OSR1 SLC44A2 BHLHE40 VEGFA PRKD2 CILP2 POP5 VWA2 PLEKHD1 WIZ REEP1 MFSD6 CRB3 SOCS1 CCM2L SUSD4 FBXO48 ENPP4 ERVV-2 ABCA2 GALNT10 PADI2 SHISA2 DLG4 GOLT1A GGT6 HSH2D RGS16 MACC1 ITCH CHD2 GLRB LYPD3 HOOK1 VIPR1 HIP1R CYP51A1 SULT2B1 MEIOC CXCR4 ADAM12 SH3BGRL P2RY6 REEP6 FOXB1 BICDL2 NSD3 KCNV1 TRIM28 SLC26A4 GINS1 MYB RHPN1 TFRC STARD13 MYRIP NES MIGA1 SLC22A15 MCTP1 RAB17 SPOCK1 KL ZNF446 POU4F1 ZNF560 CD58 ZNF843 P4HA3 SLC3A2 UPK3B SYNJ2 NR2F2 RTBDN PDGFRL HES3 SPAG6 PBX1 LYL1 ACAD9 USP2 MYO5C TMCC1 MACROD2 SGPP2 LVRN TMEM82 FOXA3 BMP8A APC2 TMEM45B ANXA11 HELLS YIPF5 NECTIN2 BEND4 ESPN TMBIM1 BRINP2 RTN4RL2 ZNF839 VSIG10 PLG FGF9 H4C8 EPO BSPRY MLNR PRKAR1A CA4 CAPZA1 ABCA3 PARM1 HCAR3 ERC1 IFT38 FRMD4A LTBP3 FCGR2A SUSD2 CCDC184 CELF5 PIH1D1 IGSF3 ARVCF NPNT MAN2A1 SP5 PTH2R CRELD2 CPLANE2 MDM4 TTC9B KLHL34 CDCA7 P4HTM PTCHD4 RNF223 SNAP25 RFC2 C2CD4B TRIM44 KCP CCDC183 DEF8 KANK3 FUT2 ICAM5 PRR36 EXOC6 SLC5A12 SHKBP1 ACBD4 MTUS1 MYEF2 RASAL1 ZFYVE28 OR10H2 SLC29A4 LIF S100A8 LPIN1 MUC1 SNORC KRT19 TNNI3 FBLIM1 CHSY3 SLCO4A1 SORBS3 SLC15A1 NBEA GSK3B CCNE1 TRAK1 PRPH LRAT DIS3L2 HS6ST3 MFSD11 COLGALT1 SELENOW NEFM NICOL1 ECHDC2 EOMES RAB27B CGN CHRNE DMRT3 TSGA10 ARSG SLMAP SULT1A1 GDNF MRPL4 DTX2 CAPN8 CSF3R APCDD1 GPR160 PLAAT3 GDPGP1 SLC16A11 KCNH3 MYLK3 RIN3 ETV3 RASGRP2 NRROS TSHZ2 IRF2BP1 HRH1 MED9 GRB14 HID1 SPEN S1PR5 CAV1 AIFM2 PRXL2A TCAF2 VWA5B2 APLP1 CDC42 MYO5B D2HGDH NTSR1 PALM CNTN4 RASSF10 RNF207 CACNB4 PRSS22 CD3D PKN1 CNTF FOXN1 WNT7B ADD2 BRSK2 CDH2 EFNA3 LTK SLC15A2 PUS7 TSPAN31 CRACR2B DVL1 MTCL2 SEMA4D CLEC4M TMC5 TBC1D8 DNAJB1 KLHL2 TCF24 PRKD3 B3GNT3 MCCC1 DBNDD1 OXSR1 ACSF2 WDR31 CCDC6 DIXDC1 FUT4 VSIG10L SEPTIN9 SHC2 CASZ1 CIRBP IL7 TLX3 PPP2R2B YJU2B TMEM242 DLX4 LHX4 CYP1B1 KIF2A ADCK2 DNAAF3 FXYD7 SNTB1 GPRIN2 TTBK1 WNT9A TMEM221 PODXL POLR2J LYPD1 IER2 PHACTR4 DUS3L ILDR1 SNX8 LUC7L2 ICA1 CHD7 RAB11A ZP3 NEO1 PYDC1 FOXC1 MPP2 ZBTB7A EIF5A2 SLAIN1 DNAJC15 SIGIRR KDELR2 ZNF79 MEIS3 ANKRD22 FGF19 ASCL5 GADD45G LRP5 LRRC71 SLC27A2 CRK OCA2 NLRX1 TSPEAR KIT KCNN2 UGT2B28 SPEF1 PRDX3 HILPDA SYNGR3 CCDC8 DMBX1 PISD FAM237A RGS3 TTC9 HSPA1B CNIH3 CYB5A ERG KCNH2 MRAS RINL LARP1 CEP15 ZNF496 CRACDL NFIX EPOR TMEM37 CANT1 SFMBT2 ACP5 DCHS2 CRX IL1B FOXI3 ADAM9 MYDGF OXTR TLE2 QPRT EZH2 TAB1 CYTH2 ZNF638 TJP3 SLC35D4 NCCRP1 GJA1 CFD DHH RASL10A OR1F1 ABCC3 C2CD4A PHOSPHO1 LTBP4 TNNC2 EBI3 CERS4 COL4A3 GPAT3 HIVEP2 TIPRL NRTN TMSB10 SMARCA2 CLDN11 CACHD1 AK4 ZSCAN31 PI4K2B DSG1 BCAR1 NABP1 AQP11 PTBP3 SUN1 CBX7 BARX2 FAT1 IL4R UNKL EPB41L2 BICRA MYCBPAP LZTS3
